Paper: PMC5669939
Source: Rummagene, which extracts columns of genes from supplementary tables. Genes are given as human symbols even where the study used another organism, and not in the table's order.

Column: oncotarget-08-82920-s002.docx-0-Ensembl_Gene_ID
Caption: of the counts in at least one cell line to exclude poorly expressed RNAs (**Supplementary Table 1**)
Genes (247): RPS14, TXNRD1, PSMA7, RPL38, GC, S100A14, RPS4X, FAT1, TPT1, RPLP0, RPS23, SND1, EIF4EBP2, RPS3, TNS3, INS-IGF2, RPL3, FLNC, ITPRID2, S100A10, TMSB10, TUBB, P4HB, EIF1, TTN, GNB1, MICAL2, PRPF8, CCT3, ACTB, SRM, RPS16, RPL27, CLU, MAP1B, FLNA, RPL37, ATP1A1, RPS24, KRT19, HECTD1, PCBP1, CARD11, BICD2, PSMD2, RPS5, TPR, DYNC1H1, TAGLN2, PTMS, HUWE1, RPS13, EIF4A2, CFL1, KDM2A, PGPEP1, FN1, CALD1, RPS17, SQSTM1, TAF15, SF3B2, UBA52, EEF1B2, ANP32B, NET1, WDR1, RPL11, PEDS1-UBE2V1, HNF1A, CANX, CALR, PTBP3, FSCN1, RPL27A, GNAS, KIF1C, FOXM1, ANKRD12, HNRNPU, RPL30, VGLL3, SLC25A3, S100A11, KRT8, ANXA2, FASN, ARHGAP5, RPS11, RPL18A, RPLP2, RPL13, PCBP2, ENAH, PABPC1, NOP56, CCND2, MYH10, PNN, RAD23B, RPS8, RPS19, FLNB, ALDOA, RASSF3, RPL19, PLXNB2, EIF3B, ARPC2, DPP9, TRAK2, DST, FARP1, LRRC59, RPL37A, RPL4, RPS20, MYH9, UTRN, CLTC, HSPA8, RHOA, ARF1, YBX3, PPP1CB, SEPTIN9, TAF1D, VCP, RPS12, YWHAE, RHOC, APOA2, AKAP12, AGO1, EIF3A, ATP5F1B, GUCD1, RPL28, RPL13A, THBS1, UBE2V1, RPL5, HIPK2, HSP90AB1, IDS, MAP4, GPX4, SH3BGRL3, GSTP1, GAPDH, LGALS1, AHCY, HSP90AA1, EIF4A1, TLE5, RPL35A, LBH, PFKP, RERE, PFN1, HSPG2, RPSA, DSP, SPATS2L, LARP1, NUCLEOLIN, HDLBP, PITPNM3, IRAK1, SPTBN1, CDC42BPG, SH3PXD2A, CHD4, SERPINA1, UBAP2L, KRT18, TP53INP2, CTNNB1, EIF4G1, ALB, AFDN, ACTG1, S100A16, ACTN4, RPL18, AP2M1, RPL23, PRKDC, ALDH1A1, SLC25A6, NUCKS1, PKM, IGF2BP1, CGNL1, DDX39B, RPL35, NME1-NME2, APOE, CSDE1, APOB, CAPN2, CCT4, CCDC27, AHNAK, VIM, FTL, PTP4A1, C3, HMGCS1, APP, CCND1, HNRNPA2B1, ETFB, CENPF, PEG10, RPL8, RPS21, PRRC2C, IGF2, DHCR24, MAP4K4, HDGF, WNK1, BCL2L1, RPLP1, RPL10, EEF2, PLEC, ENO1, ANKRD1, RACK1, MYL6, CSKMT, DHRS2, MACF1, EIF4G2, MIF, SRRM2, MORF4L2, SLC2A1, MYO6, RPS2, RPS6, CKAP5, CNBP, YWHAB, SPTAN1

Column: oncotarget-08-82920-s002.docx-0-Gene_Symbol
Caption: of the counts in at least one cell line to exclude poorly expressed RNAs (**Supplementary Table 1**)
Genes (255): MYL6, CGNL1, TAF15, MT-CO3, PEG10, FLNA, CANX, WNK1, MAP4, SRM, FTL, UBE2V1, SH3BGRL3, RPS21, VGLL3, LBH, HUWE1, ARHGAP5, CARD11, RPS4X, MICAL2, MYH9, TUBB, EIF4EBP2, RPS8, MT-CYB, RERE, EEF2, SPTAN1, FASN, PLXNB2, VCP, HSPA8, RPL18A, C3, ALB, TP53INP2, CDC42BPG, AKAP12, SLC25A3, PITPNM3, APOA2, APOE, CKAP5, RPL38, RPL28, PCBP2, PRKDC, RPS12, MT-CO1, HNF1A, ATP5F1B, RPS14, MAP1B, BICD2, RPLP1, HSPG2, ALDH1A1, ANXA2, ACTN4, AFDN, RPL5, PEDS1-UBE2V1, RPL8, RPL23, ATP1A1, YBX3, RPS3, CSKMT, RPS11, AHNAK, CCT3, PTBP3, ANP32B, S100A14, MT-ND1, TRAK2, RPL37A, RPL27, PRPF8, KRT19, THBS1, RPL11, HDLBP, APP, RPS23, IRAK1, FLNB, RPS16, CNBP, NUCKS1, FAT1, EIF4A2, MIF, GC, SLC2A1, HNRNPA2B1, RHOC, RPL18, RPL4, DSP, TTN, MORF4L2, ACTB, FARP1, GAPDH, S100A10, ARF1, CCDC27, SLC25A6, DHCR24, UBA52, CCND1, RPLP0, CCT4, ETFB, GSTP1, PTMS, ACTG1, EIF3B, MT-ND4L, RPL13A, CLU, CENPF, TNS3, HIPK2, PLEC, APOB, RPL10, RPL35A, SRRM2, RPL3, GNAS, MAP4K4, SERPINA1, KIF1C, VIM, DHRS2, AHCY, RPL30, NET1, HSP90AA1, DST, LARP1, DPP9, HDGF, MT-ND5, MT-ND4, PABPC1, RPS17, EIF4A1, EIF4G1, GNB1, SH3PXD2A, RPS6, S100A16, PRRC2C, RPLP2, CALD1, PTP4A1, FN1, WDR1, CLTC, RHOA, HSP90AB1, NME1-NME2, RPSA, PPP1CB, INS-IGF2, SND1, TPT1, ALDOA, RAD23B, HMGCS1, IGF2BP1, RPL35, PKM, NOP56, ENAH, P4HB, CTNNB1, ARPC2, HNRNPU, LRRC59, TMSB10, SEPTIN9, DYNC1H1, FOXM1, UBAP2L, RPL27A, CFL1, SPATS2L, MACF1, IGF2, UTRN, KDM2A, KRT18, PNN, PCBP1, TLE5, PSMA7, S100A11, AP2M1, EIF3A, TAF1D, IDS, AGO1, RPS13, FSCN1, PFN1, GPX4, TPR, SF3B2, MYH10, PFKP, CALR, RPL19, YWHAE, RPL37, NUCLEOLIN, RPS2, TXNRD1, RPL13, TAGLN2, RACK1, ANKRD1, PSMD2, ITPRID2, DDX39B, SPTBN1, HECTD1, ENO1, EIF4G2, BCL2L1, RPS24, CSDE1, RPS20, MYO6, RASSF3, ANKRD12, RPS5, EEF1B2, YWHAB, MT-ATP6, GUCD1, PGPEP1, EIF1, LGALS1, CHD4, RPS19, SQSTM1, KRT8, CAPN2, CCND2, FLNC
